Paper: PMC12561703
Source: Rummagene, which extracts columns of genes from supplementary tables. Genes are given as human symbols even where the study used another organism, and not in the table's order.

Column: biology-14-01381.nxml-Table_1-Symbol
Genes (10): SDHA, HMOX1, YWHAZ, ACTB, BAX, HSPA1A, CIRBP, BCL2, HSPB1, HSP90AB1
